Gene lists read by software from the paper's tables and supplementary files (Rummagene). Names were converted to human gene symbols, whatever the organism studied; row order is not kept.

Genes (571): AACS, ABCC1, ABCC2, ABCD3, ABCF3, ACADM, ACAT1, ACD, ACOT7, ACSL1, ACTN4, ADA, ADAM10, ADD3, ADISSP, AGAP2, AGO2, AGTRAP, AHCTF1, AHCY, AHNAK, AIFM2, AKT1, ALDH5A1, ALG3, AMPD2, ANKRD28, AP1M1, AP2M1, ARHGAP29, ARHGEF2, ARPP19, ARSL, ASRGL1, ATAD2, ATE1, ATP1A1, ATP1B1, ATP2B1, ATP2C1, ATP5F1B, ATP5F1D, ATP5ME, ATP5MK, ATP6V0A2, ATP6V0D1, ATP6V1A, ATP6V1H, ATRX, ATXN3, AVEN, BAX, BCAP31, BOD1, BOLA2, BORCS6, BROX, BSG, BZW2, C15orf40, C1orf122, CACYBP, CALM1, CAMK1, CANX, CARHSP1, CBR4, CCDC124, CCDC25, CCDC6, CCDC86, CCNL1, CCS, CD2BP2, CD44, CD55, CD63, CDC50A, CDCA5, CDH1, CDV3, CELF1, CHD8, CHLSN, CHMP1B, CHMP2B, CHMP6, CHORDC1, CHRAC1, CKAP5, CLASP1, CLASRP, CLPP, CLTB, CMC1, CNBP, CNOT10, COA6, COA7, COMTD1, COPB2, COPS7A, COQ5, CORO1C, COX15, COX5B, COX7A2, COXFA4, CPSF1, CRIM1, CS, CSDE1, CSE1L, CSNK2B, CSTF2, CTDP1, CTSA, CTSB, CTTN, CYBRD1, CYP20A1, DAD1, DBR1, DCAKD, DCTD, DCTN4, DCTN5, DCUN1D5, DDA1, DDB1, DDX10, DDX17, DDX27, DDX41, DDX54, DHX32, DHX38, DHX9, DICER1, DIP2B, DLST, DMTN, DNAJA2, DNAJB12, DNAJB6, DTD1, DUSP12, EED, EIF1AX, EIF2S3, EIF3B, EIF3E, EIF3J, EIF3L, EIF4A3, EIF4B, EIF4E, EIPR1, ENAH, ENOPH1, ENSA, EPB41L2, EPN1, EPRS1, ERAP1, ERG28, ERI1, ETFA, EZR, FADS1, FAM107B, FBXO4, FDX1, FILIP1, FKBP10, FKBP15, FKBP1A, FKBP2, FMR1, FUBP3, FUNDC2, FUS, FXN, FYCO1, GADD45GIP1, GALK1, GALNT1, GCC2, GCDH, GCLC, GDI1, GEMIN4, GFM1, GFUS, GIGYF2, GINS3, GLUD1, GMPPB, GNAI1, GNAI2, GNAQ, GOLGA4, GOLGA5, GORASP2, GPI, GPRC5B, GSK3B, GSS, GTF3C3, H2BC12L, HAGH, HDGFL2, HDLBP, HEXB, HGS, HGSNAT, HIKESHI, HMGA2, HMGB2, HMGN1, HNRNPM, HPGD, HSD17B10, HSDL1, HSP90B1, HSPA5, HSPA9, HTRA2, IFNL1, IFT25, IL6ST, IMPDH1, IQGAP1, ISCA1, ISCU, ITGB1, ITPR3, JPT1, KARS1, KDM2A, KGD4, KIFBP, KLC2, KNSTRN, KPNA6, LAP3, LASP1, LEMD3, LGALS8, LHFPL2, LIMCH1, LIN7C, LLPH, LPP, LRBA, LRRC57, LSM14A, LSM8, MACF1, MACROH2A2, MAD2L1, MALT1, MAN2B1, MAPRE1, MAT2B, MCRIP1, MECP2, MED17, MED31, MESD, METAP2, METTL16, MGME1, MGST1, MICU2, MIEN1, MRFAP1, MRPL21, MRPL47, MRPL49, MRPS10, MRPS14, MRPS18A, MRPS18B, MRPS25, MRPS28, MT-ND3, MT-ND4, MTARC2, MTHFD1, MTIF2, MTPAP, MTPN, MYDGF, MZT1, NACA, NADK2, NAT10, NCBP1, NCEH1, NCKAP1, NCOA3, NDUFA11, NDUFA3, NDUFB11, NDUFS6, NDUFV3, NEBL, NENF, NIT1, NMD3, NME1, NME3, NNT, NOMO2, NOP16, NOP2, NR3C1, NSL1, NSMCE4A, NUDCD1, NUP155, NUP88, NUP98, NVL, NXF1, OCIAD2, OGT, OS9, OSGEP, P4HA1, P4HA2, PA2G4, PAICS, PARK7, PBDC1, PCID2, PCIF1, PCNP, PCYT1A, PCYT2, PDAP1, PDCD5, PDCL3, PDHX, PDIA6, PDLIM2, PDS5B, PDXDC1, PEBP1, PFKL, PGLS, PGM3, PGRMC2, PHACTR4, PHC3, PHF5A, PLGRKT, PLIN3, PLRG1, PMPCB, PNPT1, POLA1, POLE3, POLR1A, POLR1G, POLR2A, POLR2H, POLR2L, POLR2M, PON2, POP1, PPA1, PPM1A, PPP2R5E, PPP6C, PREB, PRPF31, PSMA7, PSMB5, PSMD9, PSME4, PTDSS1, PTDSS2, PTGR1, PTK2, PTPN9, PUF60, PXN, PYCR1, PYM1, QPCTL, RAB13, RAB2A, RAB32, RAB3GAP1, RAB4B, RABGAP1, RANBP10, RAP1A, RBBP7, RBM28, RBX1, RCC2, RCOR1, RER1, REXO4, RHBDF2, RMDN3, RNF113A, RNF114, RNF40, RNF5, RPA1, RPA2, RPAP3, RPL11, RPL18, RPL18A, RPL22, RPL29, RPL34, RPL35, RPL37A, RPL7, RPS14, RPS19BP1, RPS21, RPS23, RPS24, RPS27, RPS27A, RPS3, RPS6KA3, RPS8, RRP9, RRS1, RTN4IP1, RUVBL2, RWDD4, S100A3, SAFB2, SAP30BP, SCAF4, SCP2, SDC1, SDF2, SDF4, SDHA, SDHD, SEC14L2, SEC16A, SEC62, SEPTIN10, SEPTIN7, SETD1A, SF3B3, SF3B5, SFXN3, SGTA, SH3GL1, SH3PXD2B, SIGMAR1, SIPA1L3, SLC23A2, SLC30A5, SMAD3, SMARCC2, SMC1A, SMC4, SNAP25, SORBS3, SP1, SPAG7, SPRYD7, SPTBN1, SRP72, SRP9, SRSF2, SRSF9, ST13, STAT5B, STK38, STMN1, STX2, STX8, SUMF2, SURF1, SYPL1, TACC1, TACO1, TAOK1, TBCA, TBK1, TBL1XR1, TDRKH, TENT4B, TERF2IP, TESC, TFAM, TIMM10, TIMM13, TIMM8A, TKT, TLCD1, TM4SF20, TM9SF1, TMED4, TMEM165, TMEM167A, TMEM184C, TMEM192, TMEM214, TMEM237, TNPO2, TOM1, TPM4, TPP2, TPR, TRIM24, TRIM4, TRIP12, TRMT10C, TSR3, TST, TXNRD1, TYMP, UBE2D3, UBE2M, UBE2O, UBE2V1, UBFD1, UBQLN4, UBR3, UFL1, UFSP2, UPP1, UQCRC1, USP5, USP8, USP9X, VAMP8, VANGL1, VAPB, VARS1, VBP1, VCL, VDAC3, VKORC1, VKORC1L1, VMA21, VPS13C, VPS26A, VPS28, VPS51, WASF2, WDR48, WDR5, WDR75, YBX3, YIF1A, YJU2, YLPM1, YME1L1, YPEL5, YRDC, YTHDC1, ZDHHC13, ZFR, ZMYND8, ZNF638
Column: pnas.2412990122.sd03.xlsx-Fig_S3H-Unnamed_5

Genes (177): AAAS, ACBD6, ADK, AFAP1, ALG1, ARID2, ARID4B, ARL2BP, ASCC2, BCAP29, BCAS3, BRD3, C12orf43, CAMLG, CAPNS1, CARNMT1, CASP3, CASP8, CDC20, CDK2, CEMIP2, CEP55, CHERP, CIRBP, CIT, CLIC1, CLP1, COG1, COG4, COG5, COL18A1, COMMD3, COQ8A, CXXC1, DENR, DNAJA1, EIF4A1, ELOVL7, EMC1, FAM3A, FASTKD5, FBXO2, FGA, FGB, FGG, FIS1, FLII, FLOT2, GATAD2A, GET4, GHITM, GLE1, GPATCH8, GPX2, GYS1, HERC2, HLA-C, HUS1, IFIT1, IFIT2, INTS13, INTS3, IRS2, KIF15, KIF1B, KIFC1, KLC4, KPNA3, LGALS3, LGALS3BP, LLGL2, LMF2, LRRC14, LYRM4, MAPK3, METTL15, MFN2, MLPH, MLST8, MRPS34, MTG1, MTMR9, MX1, MYADM, MYLK, MYO19, NABP2, NCBP3, NDUFB7, NELFE, NHERF2, NIPBL, NNMT, NRP1, NT5C3A, NTAQ1, OGFR, OMA1, P3H1, PANK4, PDCD2L, PI4KA, PIGT, PKP2, PLP2, PNISR, POF1B, PPHLN1, PPIP5K2, PPP1R13L, PPP5C, PPWD1, PRDX4, PSEN1, PSMA1, PSMB8, RAB3A, RABIF, RAPGEF2, RBM19, RCC1L, RDH13, RICTOR, RIGI, RNASEH1, RNASEH2B, RNF213, RPL17, RPL28, RPL35A, RPS17, RPS6KA5, SCAF1, SENP3, SHARPIN, SLC33A2, SLFN11, SMARCB1, SNCAIP, SNRNP70, SNX4, SRCAP, SRR, STAT1, STAU1, STX17, SURF2, SVIL, TACC2, TAPBP, TCP11L1, TES, TEX10, THSD4, TIMELESS, TIMM44, TIPIN, TMEM179B, TOR1A, TPX2, TSPO, TWF1, UBE2D1, UBE2L6, UCKL1, UPF3B, USP39, UTP3, VPS16, VPS45, VTA1, VTI1B, VWA8, WAC, WDR3, XPOT, ZDHHC5
Column: pnas.2412990122.sd03.xlsx-Fig_S3H-Unnamed_6

Genes (15): ANXA6, CACUL1, CDCA3, CDK4, EED, FAHD1, INTS7, ITPA, PDE4D, PGP, SHMT1, SNUPN, SYNRG, TFCP2, TMEM256
Column: pnas.2412990122.sd03.xlsx-Fig_S3I-Overlapping_IFN-reduced_proteins

Genes (24): ACO1, AFG2A, ARPC3, EEF1A1, EXOC6, HERC1, HNRNPK, ITCH, LDAH, MAP2K2, MAPK1, MRPS23, MRPS30, NELFCD, PRUNE1, RPL10, STRA6, UBQLN1, UBXN6, ULK3, UTP23, VPS26B, XTBD1, ZNHIT6
Column: pnas.2412990122.sd03.xlsx-Fig_S3I-Unnamed_1

Genes (52): AK2, ATG3, CCDC137, CCS, CDK12, CNOT9, COG2, COMMD6, COPS4, CYP24A1, DCBLD2, DLG1, EEF1B2, FGD6, FUCA1, GAN, GLTP, HGH1, HIBCH, HSF1, IGSF3, INPPL1, INTS2, ITSN1, KIF15, LTV1, MED17, MMS19, MRTFB, MTIF2, NF1, NUP43, PLCG1, POMP, PPIP5K2, PRKD2, PRP4K, RAB12, RFLNB, RIC8A, RLIG1, RPL7L1, RPP25, SCRN2, SERPINE1, SNAPIN, STAM2, STAMBP, UBR7, UQCRC2, XRCC1, ZNF512B
Column: pnas.2412990122.sd03.xlsx-Fig_S3I-Unnamed_2

Genes (64): AMPD2, ANKRD17, APIP, ARHGAP35, ASAP1, ASCC3, BLMH, BPHL, C19orf47, CCDC22, COASY, CUX1, CYBA, DAZAP1, DCAF7, DNPH1, EDC4, FAF2, FAM241B, FZD7, GOLPH3, LARP1, LARP4B, LRWD1, MPHOSPH10, NAA25, NCK2, NCOR1, NCSTN, NRP2, ODR4, OSTC, PAIP1, PBK, PDCL, PDS5B, PFKL, PLEC, RELCH, RPL19, RPRD1A, RRAGC, SAMM50, SCYL1, SEC22B, SHMT2, SKA3, SMARCE1, SNRPD2, SP100, SPTLC1, SRP14, SULT2B1, TEPSIN, TFG, TIMM50, TLCD4, TMEM201, TSFM, UBA3, UBASH3B, UMPS, VPS35, WRAP53
Column: pnas.2412990122.sd03.xlsx-Fig_S3I-Unnamed_3

Genes (87): ABRAXAS2, AIP, APEH, ARFIP1, ARHGAP5, ATG16L1, ATRN, ATXN3, BCAM, BCL10, BOLA3, CDK7, CHAMP1, CHCHD5, CLTB, CMAS, COX7A2, CPSF6, CTPS2, CTSA, CUL3, CUTA, DDOST, DMXL2, DNPEP, EMC1, EXOC7, EXOG, EXOSC6, FANCI, GGPS1, H1-2, HACL2, HAUS3, HMGCL, IGFBP3, ITPK1, KCTD5, KNTC1, MAFG, MLYCD, MPP1, MRPL33, MRPS7, NDUFA13, NSUN5, PIK3R4, PINX1, PKP2, PLCB4, PLPBP, PNKD, PNO1, POLR2M, PPME1, PSMA5, PSMD4, PTPN11, QKI, RAB1A, RABGEF1, RANBP10, RBBP5, RBM27, RBM3, RPRD1B, RSPRY1, SCAF1, SERPINA7, SLC1A4, SLC25A15, SNTB2, STAM, TAF6, TAF6L, TMEM87B, TOMM6, TUBA1C, UBE2F, UNC119, UNC45A, USP16, USP19, VPS11, VRK2, WDR44, WDR47
Column: pnas.2412990122.sd03.xlsx-Fig_S3I-Unnamed_4

Genes (172): AAGAB, AARSD1, ABCB6, ACAD10, ACADVL, ACOT13, ADPRS, ADSL, AHI1, AIFM2, AK6, AKR1C2, ANKRD52, ANP32B, AP1G1, ATPAF2, BUD23, CAB39, CAND1, CAV1, CCNT1, CDIPT, CHAF1B, CIP2A, CNPY3, COPS5, CSNK2A2, CYC1, DAP3, DCPH1, DCTN5, DDX47, DIS3, DTX3L, ECPAS, EEF1A2, EEF1E1, ENDOD1, ERAP1, FBXL18, FBXO7, FTL, GAPVD1, GLMN, GNAI2, GTF3C4, H1-0, H2AC21, H3C1, HCFC1, HNF1B, HPF1, HPS6, HSPA14, HTRA1, HYPK, ILF2, INCENP, INPP1, INPP4A, ISOC2, JMJD6, JUND, KIF11, KIF18B, KIF22, KPNA3, KTI12, LAGE3, LRRC59, MACROD1, MAGOH, MB, MCTS1, ME1, MICOS13, MIPEP, MOB1B, MPC2, MRGBP, MRPL12, MRPL39, MRPS10, MSI2, MSMO1, MT-ND1, MTHFS, MYD88, MYH14, NAE1, NARS2, NDUFA12, NDUFA5, NEMP1, NLE1, NLN, NOLC1, NT5DC2, NTPCR, NUDT21, NUP85, OVCA2, PCBP2, PFDN5, PFN2, PGM2, PI4KA, PLOD1, PNP, PPP1CC, PPP1R14A, PPP2R5C, PRPF31, PSMD11, PSMD5, PSMD8, PTPA, PTPRA, PYCARD, PYCR3, PYM1, QTRT2, RAB5B, RAB5C, RAVER1, RCCD1, RIOX2, RPL17, RPL22L1, RPL23, RPL35, RPP38, RPS19BP1, RTRAF, S100A8, SCYL2, SDHC, SEC31A, SERPINH1, SLC22A3, SLC25A13, SLC39A14, SLC49A4, SRP72, SSRP1, STEEP1, TCOF1, TCP11L1, TDRD7, TEAD1, THOC2, THYN1, TIAL1, TIMM8A, TMEM126A, TMEM33, TNPO1, TOP2B, TRAPPC5, TRAPPC6A, TRMT1, TRMT10C, TRRAP, TSGA10IP, UFC1, UROS, VDAC1, VKORC1L1, WARS1, WWC3, ZNF687, ZNHIT2
Column: pnas.2412990122.sd03.xlsx-Fig_S3I-Unnamed_5

Genes (340): ABHD10, ACLY, ACP2, ACTC1, ADI1, ALDH3A2, ANAPC1, ANAPC4, ANKRD28, ANKRD40, ANKZF1, ANP32E, ANXA3, AP1G2, AP1M1, ARHGEF10, ARID2, ARL1, ARL8B, ASMTL, ATG5, ATP13A1, B4GALT4, BCAS2, BCKDHB, BCL2L1, BCL9L, BICC1, BLVRB, BNIP3L, BRD4, BYSL, C11orf68, CAMSAP2, CCDC86, CCN1, CCND3, CCNH, CD44, CD81, CDC42BPB, CDC45, CEBPZ, CERT1, CIAO2A, CIT, CLIC1, CLPTM1, CMC2, CMSS1, CNP, CNPY2, COPB1, COPZ1, COQ5, CPSF2, CRTAP, CSTF3, CTSZ, CYB5B, CYB5R3, CYFIP1, DDT, DDX19A, DDX31, DEK, DIAPH2, DLAT, DLG5, DLGAP4, DNAH17, DNAJA3, DNAJC3, DNAJC5, DSCC1, DYNLT1, EIF2B2, EIF4A1, ELP2, EML1, EPHX2, ERI3, ERP44, EXOC1, F11R, FADD, FAHD2B, FAS, FBL, FBXO2, FCHO2, FKBP3, FKBP4, FLAD1, FMNL3, FMR1, FNDC3B, FRG1, G3BP2, GATD1, GBF1, GLO1, GLS, GLYR1, GMFB, GOLM2, GOLT1B, GPAA1, GPC1, GPD2, GPI, GRPEL1, GSK3B, GSTK1, GTF2H2, HARS2, HBS1L, HDAC1, HDHD2, HDHD3, HNRNPAB, HNRNPDL, HNRNPF, HNRNPH2, HNRNPLL, HPRT1, HSD17B8, HSPA12A, HSPH1, IARS2, IMP3, INO80E, INTS13, IREB2, IST1, ITIH2, KAT7, KIF1C, KYNU, L3HYPDH, LAMP2, LAMTOR3, LAMTOR4, LETM1, LGALS3, LIN7C, LLGL1, LMAN1, MAN1B1, MAP1S, MAP4K4, MAP4K5, MAPK14, MBD3, MCCC1, MCM3, ME2, MEMO1, METTL1, MICU1, MMUT, MNAT1, MOCS2, MRE11, MRPL13, MRPL18, MRPL53, MRPL9, MRPS12, MRPS21, MRPS24, MRPS33, MRPS5, MSRB3, MTA1, MTA3, MTCL1, MTREX, MYDGF, MYH9, NACA, NADSYN1, NANS, NAP1L1, NAPG, NCBP2, NDUFA6, NDUFB4, NDUFV2, NECTIN2, NEDD4L, NGDN, NIPSNAP2, NR0B1, NR6A1, NRP1, NUDT19, NUMB, OCIAD1, OSBPL8, OSBPL9, P4HB, PAFAH1B3, PAK2, PANK2, PARD3, PAXBP1, PBDC1, PCBP1, PCNA, PDCD10, PEX5, PFDN1, PFKFB3, PHKB, PHPT1, PIGK, PIP4K2B, PKM, PKP4, POLE, PPFIBP1, PPID, PPP2R5D, PPP4R2, PRCC, PRDX6, PRKAB1, PRKCI, PRKRA, PRPSAP1, PSMD13, PSMD6, PSME2, PSME3, PTCD3, PTMS, RAB21, RABEPK, RAD51C, RBM26, RBPMS, RCC1L, RCN1, RDH11, RING1, RNASEH2C, RNPEP, RPA3, RPL26L1, RPL30, RPS23, RPS5, RPS6, RPUSD3, RRP8, RRS1, RUVBL1, SARS2, SCAMP3, SCARB1, SCP2, SCPEP1, SCRIB, SDF2, SDHA, SEC24B, SELENOS, SF3A2, SF3B2, SHPK, SLC12A4, SLC12A9, SLC23A2, SLC2A14, SLC39A10, SLC44A1, SMARCA2, SMARCAD1, SMYD3, SMYD5, SNF8, SNRNP40, SNRPE, SNX27, SPAG1, SPR, SSNA1, SSR4, STAG2, STAT3, STIM1, STT3A, STUB1, SUCLG2, SUPT16H, SYPL1, TBC1D10B, TBC1D5, TBL3, TEFM, TFAM, TGFBI, THADA, THOC5, THSD4, TM9SF3, TM9SF4, TMBIM6, TMED1, TMED5, TMOD3, TMX3, TNPO3, TOLLIP, TOX4, TPBG, TPMT, TRIM26, TRIR, TRMT61B, TTC19, TUBB3, TXNDC12, UBA2, UBE2A, UBE4A, UFM1, UQCC5, VARS2, VDAC3, VPS36, VPS4A, VPS50, WDR26, XPC, XRCC5, ZC3H15, ZFP36L2, ZNF787
Column: pnas.2412990122.sd03.xlsx-Fig_S3I-Unnamed_6

Genes (272): ABCC2, ACIN1, ADD2, ADSL, AFDN, AFF4, AHNAK, AHNAK2, AKAP12, AKAP13, AKT1S1, ALKBH5, ANKHD1, ARHGAP12, ARHGAP21, ARHGAP39, ARHGAP5, ARHGEF11, ARHGEF12, ARHGEF18, ARHGEF26, ARK2N, ARL6IP4, ATG2B, BAZ1B, BCAR3, BCLAF1, C19orf33, C2CD3, C2CD5, CAMSAP2, CANX, CASC3, CAVIN1, CCDC88A, CDC42EP4, CDK13, CEP170, CHD3, CLASP2, CLIP1, CLK3, CNOT12, COIL, CPSF7, CTNND1, CTPS1, CTTN, DBNL, DCP1B, DDX3X, DDX50, DDX54, DDX55, DENND4C, DKC1, DNTTIP2, DOCK7, DTX3L, DYNC1LI1, EDC3, EGFR, EIF3CL, EIF5B, EMSY, EPB41L1, EPS15, ERBIN, ESCO2, ESYT1, EVL, EXOC4, FAM117B, FASN, FHOD1, FIP1L1, FLNA, FLYWCH1, FNBP1L, FOSL2, FOXK1, FYRD1, GAS2L1, GATAD2B, GCLC, GIT1, GOLGA4, GSK3A, GSK3B, GTF3C1, GTSE1, H1-4, H1-5, HACD3, HDGFL2, HDLBP, HELB, HELZ, HSPB1, HTT, ILF3, INCENP, IRS1, IRS2, KAT6A, KCMF1, KDM2A, KIF18B, KIF23, KSR1, LARP1, LARP4B, LIMCH1, LRP6, LRRFIP2, LSR, LUC7L, MAF1, MAP1B, MAP3K7, MAP7, MAP7D1, MARK3, MASTL, MED1, MED14, MIA2, MICALL1, MISP, MKI67, MLPH, MPHOSPH8, MTCL1, MTMR10, MTSS2, NCOR2, NDRG3, NELFE, NFIC, NHSL1, NOP56, NUCKS1, NUMA1, PABIR1, PALLD, PANK2, PARD3, PBRM1, PCBP1, PCIF1, PCM1, PDCD4, PDE4B, PDS5B, PELP1, PHF2, PHIP, PHLDB2, PI4K2A, PLCD3, PLEC, PLEKHG3, PML, PNKP, POLR2A, POM121C, PPIG, PPP1R3D, PRAG1, PROSER2, PRP4K, PRPF3, PRPF31, PRPF38B, PRPF40A, PRRC2A, PRRC2B, PSIP1, RABGAP1, RAI1, RALBP1, RANBP2, RBBP6, RBM12B, RBM14, RBM25, RBMX, REPS1, RPRD2, RPS5, RPS6, RPS6KB1, RRP1B, RSF1, RSL1D1, RTN4, SACK1G, SAP30BP, SCRIB, SEC16A, SERBP1, SF3B1, SF3B2, SGPP1, SH3BP4, SHTN1, SIPA1L2, SKIC2, SLF2, SLK, SNIP1, SNTB2, SNW1, SON, SP1, SP110, SPAG9, SPEN, SPTBN1, SRCAP, SRRM1, SRRM2, SRRT, SSH3, SSRP1, STAT1, STAT3, STAT5B, STRN, SYNM, SYNPO, SYNRG, TACC2, TBC1D10B, TBC1D9B, TCF12, TCOF1, TEX2, THRAP3, TK1, TMEM132A, TMEM51, TMF1, TNS3, TOP2A, TOR1AIP1, TP53BP1, TPX2, TRA2A, TRAFD1, TSC2, UBR4, ULK1, UNK, UPF3B, URI1, WASHC2A, WASHC2C, WRAP53, YAP1, ZC3H13, ZC3H18, ZC3H4, ZC3HAV1, ZDHHC5, ZNF148, ZNF217, ZNF318, ZNF638, ZNF687, ZNF800, ZZEF1
Column: pnas.2412990122.sd03.xlsx-Fig_S3J-Overlapping_IFN-enhanced_phosphoproteins

Genes (57): ABLIM1, AMBRA1, ARHGAP35, C1orf35, CFL2, CHCHD3, CRTC3, DHX16, DHX9, FANCI, FCHO2, GCFC2, HELLS, KANSL3, KIF21A, KPNA4, LLGL2, MCM6, MPZL1, NKAP, NOLC1, NPM1, NUCLEOLIN, OSBP, PDE4D, POP1, PRKAR1A, PTGES3, RACGAP1, RAPGEF6, RAPH1, RBM5, RBMXL1, RIF1, SF1, SHANK2, SIN3A, SLC29A1, SNRPA1, SNX3, SRSF11, SRSF4, SUDS3, TACC3, TCEA1, TMPO, TRIM24, TUBA1A, UBE2O, USP20, USP9X, VDAC1, WIZ, WNK1, ZC3H15, ZDHHC18, ZFYVE19
Column: pnas.2412990122.sd03.xlsx-Fig_S3J-Unnamed_1

Genes (60): AP3D1, ASH1L, ATP2B1, BCOR, CAAP1, CALD1, CCNL1, DDX24, DEK, DIDO1, DNM1, DNMT1, DRC8, EHBP1, FOXK2, HPS5, JUND, KIF13B, LIG1, LSM14A, MEF2D, MICAL3, MIDEAS, MOCS2, MYC, NCOR1, OSBPL11, OSMR, PARP12, PHACTR4, PHF6, PHRF1, PKN1, PLEKHA3, PNISR, PNN, POLA2, PPP6R1, PRKAR2A, PUM1, PXN, RAB3GAP1, RAVER1, RBM33, RICTOR, RPP38, SCAP, SLC19A3, SLC9A1, SMG6, SPINDOC, TANC2, TNRC6B, TNS4, TUBA1B, UBXN1, WWC1, ZFR, ZRANB2, ZRSR2
Column: pnas.2412990122.sd03.xlsx-Fig_S3J-Unnamed_2

Genes (386): AAK1, ABCC1, ABCC4, ABL2, ACLY, ADCY6, ADRM1, AHCTF1, AKAP10, AKIRIN2, ALDH1A1, ANKRD17, ANKS1A, ANXA2, APC, ARAF, AREL1, ARFGAP2, ARFGEF2, ARHGAP1, ARHGEF10, ASAP1, ATAD2, ATF7, ATN1, ATRX, ATXN2, ATXN2L, BACC1, BAD, BAG3, BAIAP2L1, BASP1, BAZ2A, BCKDHA, BCL2L12, BOD1L1, BRAF, BRD2, BRD4, BRD8, BUB1, BUD13, C19orf47, CAMK2D, CAMSAP1, CAPZA2, CARS1, CBX8, CCDC6, CCDC86, CCNYL1, CD2AP, CD44, CDC5L, CDK12, CENPB, CENPC, CEP170B, CFL1, CHAF1B, CHAMP1, CIC, CIT, CLASP1, CNKSR2, CNOT2, COPA, CPEB4, CRAMP1, CREBBP, CRTC2, CTDSPL2, CTTNBP2NL, CUL4B, CUX1, CWC22, DAP, DAXX, DBN1, DCTPP1, DDX42, DDX59, DENR, DLG5, DMTN, DMXL1, DOCK5, DPYSL2, DSP, EDC4, EEF2K, EHMT2, EIF2S2, EIF3A, EIF4B, EIF4ENIF1, EIF4G1, EIF4G3, ELF1, EML4, EP400, EPHA2, ERC1, ERCC6, ERF, ERRFI1, ESF1, EZH2, FAM76B, FARP2, FGD6, FHIP1B, FKBP15, FLII, FMNL1, FNDC3B, FTSJ3, G3BP2, GAPDH, GBF1, GFPT1, GIGYF1, GIGYF2, GON4L, GPATCH8, GPRC5B, GPRIN1, GRIPAP1, H1-3, HASPIN, HAUS6, HIRIP3, HMGA1, HMGN1, HNRNPA1, HNRNPC, HNRNPK, HSPA1A, HSPBP1, HUWE1, IBTK, IFT38, IL6ST, IQSEC1, ITGAV, ITPRID2, ITSN2, IWS1, JMJD1C, JPT1, KANK1, KANSL1, KIDINS220, KIF13A, KIF4A, KLC1, KLC4, KMT2A, KMT2B, KMT2D, KTN1, LARP4, LARP6, LARP7, LCOR, LIMD1, LMNA, LMNB1, LMNB2, LMO7, MACF1, MAP1A, MAP3K20, MAP3K9, MAP7D3, MAPK3, MARCKS, MARCKSL1, MAST2, MBP, MCM2, MCM3, MCM3AP, MCRIP1, MEPCE, MET, MGA, MPRIP, MSANTD3, MTDH, MTUS1, MYCBP2, MYO9B, NAV3, NBEAL2, NCOA3, NCOA7, NDRG1, NDUFV3, NEDD4L, NF1, NFAT5, NFATC2IP, NFX1, NHS, NHSL3, NIPBL, NOP2, NOP58, NOSIP, NR3C1, NSD1, NSFL1C, NSRP1, NSUN2, NUFIP2, NUP107, NUP153, NUP188, NUP214, NUP35, NUP88, NUP98, OGFR, ORC1, ORC2, OSBPL8, OTUD4, PACS1, PAK4, PALB2, PARN, PARP4, PATL1, PCF11, PCNP, PCYT1A, PDHA1, PEA15, PEAK1, PFDN5, PFKFB3, PHACTR2, PHC3, PHF12, PI4KB, PIAS1, PIKFYVE, PKM, PKP4, PLCH1, PLEKHG2, PLEKHM3, PMS2, POGZ, POLDIP3, POLR1F, POLR1G, POU2F1, PPFIA1, PPFIBP1, PPFIBP2, PPP1R12A, PPP1R14A, PPP1R18, PPP4R2, PRCC, PRDM2, PRKAB2, PRRC2C, PTDSS1, PTK2, PTPN12, PTPN13, PUM2, R3HDM2, RAB11FIP1, RAB11FIP5, RAB12, RABL6, RAI14, RALGAPA1, RALGPS2, RANBP1, RANBP3, RAPGEF2, RB1, RB1CC1, RBL1, RBM15, RBMS2, RECQL5, RELCH, RPS27, RPS3, RPS6KA1, RPTOR, RREB1, RSRC2, SACK1H, SASH1, SCAF1, SENP3, SEPTIN9, SH3PXD2A, SHB, SHROOM1, SIPA1L3, SLC16A1, SLC4A7, SMC3, SMCR8, SMG9, SMN1, SNX17, SORBS3, SP100, SPECC1, SPTAN1, SRPK2, SRSF1, SRSF10, STAU1, STK11IP, STMN1, SURF6, SUZ12, SVIL, SYNPO2, TAF12, TASOR, TBC1D5, TEPSIN, THOC2, TJP1, TLE3, TMEM238, TNRC18, TOP2B, TP53BP2, TPD52L2, TRA2B, TRIM16, TRIM33, TRIM47, TRIP12, TSC1, TSLIG2, TTC7A, UBAP2L, UBE4B, UBN2, UGP2, USP34, USP42, USP6NL, USP8, UTP20, VAMP3, VCL, VDAC2, VIM, VIRMA, VPS13B, VPS54, WDR7, WIPF2, WIPI2, XRCC1, YBX1, YLPM1, YTHDC1, ZBTB21, ZC3H12A, ZC3HC1, ZCCHC8, ZFHX3, ZMYM2, ZMYND8, ZNF185, ZNF280D, ZNF446, ZNF609, ZNF652, ZNF768
Column: pnas.2412990122.sd03.xlsx-Fig_S3J-Unnamed_3

Genes (50): ADAM10, AFF1, AKAP8, ALS2, BPTF, BRD3, CCDC97, CTCF, DDX20, DROSHA, EIF3L, ENAH, ENO1, FARP1, FERMT2, FRA10AC1, G6PD, HIVEP1, HNRNPLL, HTATSF1, IQGAP1, KNOP1, LRBA, MAP4K4, MORC2, NAF1, OCLN, OFD1, PDS5A, PGAM1, PGK1, PHKB, PTRH2, RNF213, RNF214, RRP12, S1PR3, SDAD1, SEPTIN6, SMARCA2, SOS1, SOX13, SPP1, STK39, TBC1D17, TCEAL3, THUMPD1, TUBA4A, UGDH, UTP3
Column: pnas.2412990122.sd03.xlsx-Fig_S3J-Unnamed_4

Genes (214): ACBD5, ADAR, ARFGEF1, ARHGEF17, ARHGEF2, ARHGEF7, ATP13A1, ATP1A1, ATP2A2, BABAM1, BAG6, BAIAP2, BCL9L, BCLAF3, BIN1, BMS1, BOLA1, BSG, CAMSAP3, CASKIN2, CAV2, CBX5, CBX6, CD99, CDCA2, CDK11A, CDK16, CDR2L, CEP43, CHAF1A, CHTF18, CLCC1, CREBZF, CRTC1, CSDE1, CSF1, CSNK1G3, CTU2, CXADR, DCAF10, DCBLD2, DCDC2, DDI2, DDX39B, DDX51, DENND1A, DOCK10, DOCK6, DONSON, DTD1, DYNC1LI2, EGLN1, EHD2, ELF4, EMD, ENSA, EPN2, EPRS1, EYA4, FAM53C, GLCE, GNL1, GOLM2, GPS1, HADHA, HCFC1, HDAC7, HDGF, HDGFL2, HEXIM2, HJURP, HLA-A, HNRNPA2B1, HNRNPA3, HNRNPAB, HOMEZ, HSPA4, IKBKG, INAVA, IQGAP3, IRF2BP2, JMY, KANK2, KDM5A, KLC2, KRI1, LARP1B, LASP1, LEMD3, LEO1, LIG3, LRWD1, LUC7L2, LUC7L3, MACROH2A1, MADD, MAP3K21, MAP4, MAP4K5, MAP7D2, MAPK6, MARK2, MCM5, MECP2, MFF, MIA3, MYO18A, MYO1C, NAA10, NAB2, NCAPD2, NCAPG, NDE1, NHERF2, NONO, NRBP1, NUMB, OPTN, OSBPL10, OTUD5, OXSR1, PAICS, PALM, PDCD5, PFKP, PGRMC2, PHF14, PHF3, PHF8, PKP3, PLCB3, PLEKHA6, POLR3E, PPAN, PPM1H, PPP1R12C, PPP1R7, PRPF6, PSMD1, PTPN3, PURB, PYGO2, RAB3IL1, RAB6A, RALGAPA2, RANBP10, RBL2, RBM10, RBM17, RBM8A, RBMX2, RERE, RHPN2, RIC1, RMDN3, RNMT, RPLP0, RPS3A, RPS6KA3, RRP8, SAP130, SART3, SCAF11, SCN2A, SFPQ, SGTA, SH3KBP1, SIPA1L1, SLAIN2, SLC12A6, SLC20A2, SLTM, SMARCAD1, SMC4, SMPD4, SNAP23, SNX12, SQSTM1, SRGAP2, SRSF6, STT3B, SUGT1, SUPT5H, SUPT6H, TAF15, TAF6, TANC1, TBC1D15, TBC1D2, TBC1D23, TCP1, TICRR, TNRC6A, TOE1, TPD52, TRIP10, UBA1, UBN1, UCKL1, UIMC1, USP1, USP10, USP15, WAC, WAPL, WDR43, WDR44, WTAP, XRN2, YBX3, YTHDC2, YY1, ZMYM4, ZNF106
Column: pnas.2412990122.sd03.xlsx-Fig_S3J-Unnamed_5

Genes (344): ABCC3, ABCF1, ABL1, ACD, ADAM9, AEBP2, AFAP1, AJUBA, AKAP11, AKR1C3, ALG3, ANAPC2, ANKIB1, ANTXR1, ANXA1, AP2B1, ARFGAP1, ARFIP1, ARHGAP17, ARHGAP23, ARHGAP29, ARHGEF1, ARHGEF28, ARID1A, ATP11C, ATP13A3, ATXN1, BAZ1A, BBX, BCL3, BCL9, BICRA, BMP2K, BRCA1, BRD1, BRD9, C9orf78, CABLES2, CAD, CAPRIN1, CARHSP1, CARMIL1, CAVIN2, CBX4, CCNL2, CDC23, CDC25C, CDCA3, CDK1, CDK11B, CDK17, CDK5RAP2, CDKL5, CDV3, CDYL, CEP192, CETN2, CHD8, CHLSN, CLMN, CLSPN, CNNM3, COASY, CRK, CRYBG3, CSNK1D, CTR9, DCAF1, DCLRE1C, DCP1A, DDX21, DENND4A, DENND5A, DGCR8, DHX29, DLGAP4, DOT1L, DST, DTL, DVL3, EHBP1L1, EIF3B, EIF3G, EIF3J, EIF4EBP1, EML3, EP300, EPB41L2, EPS15L1, EPS8L2, F11R, FAM193A, FBRS, FBXO38, FGD1, FLCN, FLNB, FNBP4, FXR2, GALNT7, GFPT2, GPALPP1, GPI, GPN1, GPRC5C, GPRIN2, GRAMD1A, GRB10, GRB7, GSS, HBS1L, HDAC1, HECTD1, HNRNPF, HNRNPH1, IRF2BP1, IRF2BPL, ITGB1, JADE1, JCAD, KAT7, KCTD1, KIAA1671, KIF1B, KIF20B, KIF24, KIFBP, KIFC3, KIRREL1, KLF10, KLHDC4, KRT10, LATS1, LBH, LIMA1, LIMK1, LIN37, LPIN2, LRCH4, LSM11, MAGED2, MAGI3, MAP3K2, MAP3K4, MATR3, MAVS, MBD1, MED19, MEF2A, MICALL2, MID1, MINK1, MLLT6, MPDZ, MRTFA, MRTFB, MTFR1, MTMR3, MYBBP1A, MYL12A, MYLK, MYO15B, MYO1E, MYO9A, MYOF, NAP1L1, NAP1L4, NAV1, NBN, NCKAP5L, NCOA6, NFIL3, NFRKB, NHERF1, NIBAN2, NIFK, NOP53, NRCAM, NSD2, NSD3, NSUN5, NUMBL, NUP210, OSBPL3, PACSIN3, PAK2, PARD3B, PATJ, PCBP2, PCDH9, PCLO, PCNX3, PDE1C, PDLIM1, PDLIM2, PFKFB2, PHC1, PHF10, PHF23, PHKA2, PHLDB1, PI4KA, PIMREG, PLCE1, PLEKHA5, PLEKHA7, POM121, PPHLN1, PPP1R10, PPP1R11, PPP1R13L, PPP1R35, PPP4R3A, PRKRA, PRPF40B, PRR12, PRR5, PSMA5, PSMC4, PSME2, PSMF1, PTK2B, PTOV1, PTPN23, PTTG1, RABEP1, RAD51AP1, RAF1, RBBP8, RBM12, RBM15B, RBM26, RBM34, RBM39, RC3H1, RCC1, RFX7, RGS3, RHBDF1, RHBDF2, RIN1, RIOK2, RNF169, RNF20, RNPC3, RPL23A, RPL24, RPL4, RPLP2, RPS6KA4, RRAS, RRAS2, RRBP1, RRN3, RSPO3, RTKN, SACS, SAFB2, SAMD11, SAMD4B, SAMHD1, SART1, SCAND1, SCML2, SEMA4B, SET, SETD2, SETX, SFSWAP, SH2D3A, SH3BP5L, SHROOM3, SIRT6, SKA3, SLC30A1, SLC35B2, SLC4A2, SLX4, SMARCC2, SND1, SNX15, SOCS6, SPAST, SPATS2L, SPHK2, SRFBP1, SRPRA, SRSF2, SSB, STAT4, STK10, STK3, SYNE1, SZRD1, TACC1, TAF3, TAF4, TAOK1, TBC1D2B, TBC1D4, TCF20, TCF7L2, TEAD3, TFPT, TGOLN2, TGS1, TJAP1, TKT, TLN1, TOM1, TOPORS, TOX4, TRERF1, TRIM28, TRIO, TRIP11, TSC22D4, TTC28, TTK, TWF1, TXLNA, U2AF2, U2SURP, UBR5, USP37, USP39, USP43, VAPA, WASL, WDHD1, WDR62, WDR77, YJU2B, ZC3H11A, ZC3H14, ZC3H3, ZEB1, ZNF280C, ZNF326, ZNF574, ZNF639, ZNF704, ZNRF2, ZZZ3
Column: pnas.2412990122.sd03.xlsx-Fig_S3J-Unnamed_6

Genes (97): AFDN, AGFG1, AKAP12, AKIRIN2, ALS2, ANAPC1, ANKLE2, ARHGEF11, ARHGEF16, ATRX, ATXN2, BANF1, BICC1, BPTF, CDCA3, CDK11B, CDK12, CEP170, CHAMP1, CHD3, CNOT12, CTCF, DCP1A, DKC1, DOCK7, EGFR, EIF4B, EIF4G1, EPHA2, EPN1, ERBB2, FCHO2, GARRE1, GATAD2A, GPBP1, HERC2, HNRNPC, ILF3, INO80, KANK2, KDM2A, KIF23, KMT2B, LARP4B, LIG1, LIMCH1, LSM14A, MAP1S, MAP3K21, MAP4, MARCKS, MAVS, MED1, MIA2, MICAL3, MSL3, MYBBP1A, NIBAN2, NUMA1, NUP214, PACS2, PALLD, PDE4D, PHACTR4, PKN2, PLEKHA6, PNN, PPFIBP2, PPIL4, PPIP5K2, PPP1R9A, PRPF40A, PTK2, RAD18, RAI14, RANBP2, RB1, RFC1, SDAD1, SF1, SF3B1, SMARCAD1, SPEN, SRPK2, SRRM1, SRRM2, STK39, TACC2, TFIP11, THRAP3, TMPO, TRIP12, TSC1, TSC2, ULK1, USP54, VAMP4
Column: pnas.2412990122.sd03.xlsx-Fig_S3K-Overlapping_IFN-reduced_phosphoproteins

Genes (30): AHNAK2, ARFGAP1, ASH1L, ATN1, CAST, CTNNA1, EFHD2, EHBP1, EPB41L2, GAPDH, GAPVD1, GRIPAP1, HNRNPU, MARCKSL1, NRG1, OFD1, PAK1, PCDH9, PKP3, POM121C, PPP2R5D, PTPN23, RAB11FIP1, RALBP1, SEC16A, SMAP2, SYNPO, USP1, ZFYVE19, ZMYM2
Column: pnas.2412990122.sd03.xlsx-Fig_S3K-Unnamed_1

Genes (73): ABCC1, BAG3, BAZ1A, BCR, C19orf47, CANX, CAV2, CD2AP, CNKSR2, DDX39A, DNMBP, DPYSL2, ERC1, ERRFI1, FGD6, FHIP1B, GALNT7, HELZ, HERC1, HMGA1, HP1BP3, HTATSF1, IRF2BP2, LRWD1, LUZP1, MAP7D1, MCM3AP, MTCL1, MYCBP2, NAB2, NBAS, NDUFV3, NEDD9, NIPBL, NOP2, NRBP1, NUCKS1, PARVA, PHF6, PHLDB1, PKP2, PTDSS1, RAD51AP1, RALGAPB, RBM6, RRP1B, RSL1D1, RSPO3, SACK1G, SACS, SCAF1, SEPTIN9, SF3A1, SH3BP5L, SIRT6, SRSF6, TAOK3, TBC1D14, TBC1D4, TCOF1, TGS1, TOE1, TOP2A, TRIM28, TSLIG2, TTK, USP20, WASL, WEE1, YTHDC2, ZC3H13, ZC3H18, ZNF638
Column: pnas.2412990122.sd03.xlsx-Fig_S3K-Unnamed_2

Genes (193): AAAS, ACACA, ACIN1, ADNP, AEBP2, AKR1B10, AKR1C1, AKR1C3, ANKIB1, ANLN, ARFGEF2, ARHGEF1, ARHGEF28, ASXL2, ATG13, BAG6, BAZ2A, BCLAF1, BIRC6, BMS1, BRD8, C2CD5, CAMSAP1, CAPRIN1, CAVIN1, CBX4, CCDC86, CCDC9, CCNH, CDK13, CEP55, CHD4, CIC, CLK2, CNN3, CNOT4, CRK, CRTC1, CRTC3, CYB5B, DDX21, DDX42, DDX46, DDX54, DENND4C, DENND5A, DGCR8, DIDO1, DLG1, DNTTIP2, EDC4, EIF2S2, EIF3B, EML4, ERCC6L, ERF, ESCO2, ESYT2, F11R, FAM114A2, FERMT2, FKBP15, FLNA, FOXK1, GIGYF1, GIT1, GNL1, GOLGA4, GON4L, GTF2I, H1-3, HCFC1, HNRNPK, HNRNPLL, HNRNPM, HUWE1, INF2, IRF2BP1, IRS1, IRS2, JUP, KAT6A, KCTD1, KCTD15, KDM1A, KHDC4, KIF4A, KMT2D, LARP1, MAP1B, MBD1, MCM2, MCM6, MCRS1, MEPCE, MLLT6, MLPH, MPRIP, MTUS1, MYO9B, NACA, NAP1L4, NCAPG, NCK1, NCKAP5L, NCOA7, NCOR1, NCOR2, NFRKB, NHSL3, NOP53, NUP133, NUP153, PABIR1, PABIR2, PAICS, PAK4, PCBP1, PHLDB2, PIAS1, PLEC, PLEKHG3, PPP1R10, PROSER2, PRPF38B, PRR12, PRRC2A, PRRC2C, PTPN12, PTPN13, PXN, R3HDM1, RAD23A, RAI1, RANGAP1, RAPH1, RBL2, RBM5, RBMX, RC3H1, RELCH, REPS1, RETREG2, RFFL, RICTOR, RIF1, RING1, RPLP0, RPRD1B, RSF1, SAFB, SASH1, SCRIB, SENP3, SH3RF1, SHKBP1, SHROOM3, SIPA1L1, SLC3A2, SLX4, SOS1, SPAG9, SPTBN1, SQSTM1, SSB, STRAP, STRN3, TAF15, TBC1D10B, TBC1D17, THOC2, TMEM51, TNS3, TP53BP1, TPT1, TRA2B, UBA2, UBE2O, VIM, WAC, WASHC2A, WASHC2C, WDHD1, WDR44, WDR62, WRAP53, ZBTB21, ZFP36L2, ZNF106, ZNF219, ZNF318, ZNF609, ZNF687
Column: pnas.2412990122.sd03.xlsx-Fig_S3K-Unnamed_3

Paper: PMC12002234 (part 4 of 6)
